Paper: PMC10667097 (part 2 of 6)
Gene lists read by software from the paper's tables and supplementary files (Rummagene). Names were converted to human gene symbols, whatever the organism studied; row order is not kept.

Column: 41589_2023_1392_MOESM3_ESM.xlsx-C_-_TDP_panel-Genes
Caption: in DIA mode consisting of one MS1 full scan followed by 32 MS2 windows (**Supplementary Data**)  Mass spectrometry data tables
Genes (2133): NT5DC2, TXN, ATP6V0D1, PRDX2, DDX46, UTP15, BZW1, CTNNAL1, PSMC3, COPG1, DIAPH3, KRT80, CORO1C, RUVBL1, PSME3, U2SURP, NUP54, CARNMT1, LTN1, SLC16A1, PIGR, PEF1, PABPC1, SNRNP40, MID1, TRIM65, IPO7, PARP4, NCDN, PSMF1, KRT5, PDIA6, COX15, DIDO1, DNAJC8, HNRNPD, HSBP1, TRAPPC3, NOLC1, CARHSP1, CUL7, CHCHD1, AFF4, SUZ12, ISOC1, FRYL, EIF3F, GPATCH8, RPS11, CPSF6, MAX, STRAP, BECN1, COMMD6, NIFK, DNA2, GCN1, RAB11FIP2, POLR2C, SEMG1, TTC7B, TULP3, SEC16A, RPS14, EMD, UFL1, P3H4, SRSF10, FAR1, AHSG, EFR3A, USP9X, CSNK1A1, ARGLU1, CLP1, KCTD3, SSR4, BCKDK, TPM3, YEATS4, STRN3, MLLT1, PSMD3, CDK5RAP2, CCDC59, EDF1, LARP1, MED8, GUSB, CUL4A, KIF7, CCDC125, WDR1, TOLLIP, KIF3C, EAPP, YWHAB, DDX24, NAT10, ZNF24, PPP1CB, PSMB7, DCTPP1, GEMIN4, PRP4K, PLEC, RBCK1, NCAPD3, CCNA2, RPUSD3, POLRMT, MTHFD1L, RPS7, CDC5L, KRT78, IPO11, GANAB, KRT17, FBXO31, ATP6V1D, PSMD11, LRPPRC, LARS1, JPH1, ALYREF, CPSF7, MAPKAP1, PFAS, VAC14, NSRP1, KLHL21, PSMD8, GLDC, PRDX4, RACK1, FAM133B, TBL2, HAUS8, LMNB2, SLC25A1, GLMN, WAC, NOPCHAP1, ILKAP, RPS15, TCEA1, ANAPC15, EZH2, CWC22, CSRP2, GMNN, CLTC, PLS3, ZNHIT2, TMEM43, MCM3, ALB, CHCHD6, ATP5F1B, GPRASP2, COASY, ATRIP, TPI1, POLR3A, FASTKD1, SSRP1, MLST8, SET, PFN2, DDX42, CAT, EIF3K, ARL1, PELP1, VWA8, XPO7, PUF60, CLEC16A, SRSF7, PHIP, PPP5C, INTS7, HMGA1, UTP18, LACRT, LSG1, ERCC3, NUP88, DNAJB6, TMEM33, METTL15, MARCHF7, UBR2, TUBGCP2, MYBBP1A, UBE2M, ERCC1, RNPEP, GEMIN6, CFL1, RPL5, SMU1, RPL37A, NUCLEOLIN, LZTS2, BAG6, SEC24C, DKC1, VARS1, HMGXB4, SF3B4, NDUFS3, COX6B1, RBBP4, CFAP53, DERA, OCRL, ASCC3, GMEB2, NUP107, AURKA, CWC27, BID, MRPS33, FBXL4, XPO1, IQSEC1, IKBKG, HYCC2, TANGO6, FXR2, TP53, MYO1C, ERCC8, PIK3R1, PPP4R2, GTF2E2, HAUS5, PTMA, SON, RPL18A, HSPA5, RPL7, ELP6, TRA2B, LETMD1, ATR, CHERP, UQCRQ, RBM23, RAD50, RPAP2, RPL22, PPIL4, RAB11FIP5, HEXIM1, HERC1, VPS13D, BAG4, FTSJ1, SERF2, SNRNP70, LAS1L, PDK3, GTF2H3, RPP25L, PPARD, PWP1, TUBB, RPL22L1, PNPLA2, SMPD4, EPPK1, YBX3, PSMG1, HNRNPU, NME1, PGAM1, MTR, PSMD7, GGH, TRAPPC8, FBL, TIPRL, PI4KA, DIMT1, HTATSF1, KIF2A, PTPN11, COPS5, PNPLA6, L2HGDH, GTF2I, SDE2, GIGYF2, KDM4A, PLOD2, HMGN1, EIF1, RASEF, KIF3A, RANBP9, KLHDC3, AIMP2, CFAP20, SMARCA5, AP5S1, UBR5, MANF, FLOT2, SHPRH, GPS1, NEFL, PSMB1, CYC1, DNMT1, NUFIP2, KLHL13, KRT23, SCAND1, ZCRB1, PRC1, RTCB, ARMC8, RIOK2, STAG2, LRRC14, ZC3HAV1L, IMPA2, PHKA1, LMNA, SLC25A4, RPS15A, COG8, PARP1, SF3A1, VPS41, GMPS, H2BC26, NCCRP1, PARD3, EIF3E, CDC23, GID4, NFKB2, PPHLN1, UTP25, SLC25A5, GRB2, PYGL, RBBP6, GNAS, HNRNPA2B1, CAPNS1, PAF1, DEDD, NLRX1, BAG3, CTTN, PSMB5, CDK2, RPS21, NAF1, INA, PMPCB, NKAP, ANAPC16, LRRC41, RUBCNL, NCOA4, HMGN2, COMMD8, RBM27, PHLDB1, AZGP1, TBCD, DYNLL1, LUC7L2, HMGB1, YBX1, QARS1, CDC20, SEC24B, HLA-B, EIF2B4, FBXO7, ANKRD52, CHCHD3, DCP1A, CDKN1B, MDN1, CLK3, NUSAP1, COPS9, PDIA5, CPSF1, PSMB6, SCNM1, CTR9, PDE4DIP, KANK2, GART, IDH3B, MTAP, FAM50A, RPL4, PLOD1, KCTD7, LSM12, GEMIN5, PSMB3, IFT20, WDR83, DNPEP, PSMC1, ECH1, CCT7, CACTIN, CXXC1, IDH1, PRKRA, ERP44, AGPS, SOD1, ABT1, PPIG, TPR, NOC2L, MPHOSPH10, CCT5, TRAPPC12, SAMM50, AMOT, PIP, HMGB3, NCBP1, RBMX2, MCM4, PPA1, UNK, LIAT1, PEBP1, EPS15, ABCD3, ARHGEF2, RPS3A, XPO5, RPS12, PELO, RRM1, CEP78, CDK5, NUDCD1, HSPA9, MYH10, INTS8, SNRNP27, MRPS10, DDX1, PHF6, IFT140, FBXO28, TBL3, COPS7A, NUP188, SMC3, CTNNA1, KLHL9, UBTF, EIF2B2, SSBP1, DDX6, TTC14, TJP1, FRG1, SLC25A10, UCK2, ARB2A, TRIM28, SLC25A6, DDX49, PSMD9, ZKSCAN1, SCAF8, EIF3I, PRRC2B, FN3KRP, FBXW11, ERICH1, NELFB, PPP4C, MRPL39, MAZ, HADHB, KLHL12, TMPO, GRSF1, IGF2BP1, PCBP1, GPATCH4, FN1, SEPTIN2, WDCP, TGM1, CNOT6L, MRPL17, PPIL2, TONSL, BTBD3, HAUS3, KPRP, WBP11, CHD4, RPS8, CCNF, PRPF19, COPS8, HNRNPUL1, DNAJA2, IDE, GLO1, RPAP1, TARS2, ATG14, ZRANB2, INTS11, CEP135, RBIS, GAPDH, ZKSCAN5, MRPL24, ASF1A, SCRIB, RNASE7, PTOV1, FBXO22, DHX36, SLX9, SPC24, ATP5F1A, U2AF2, WDR6, CCNL1, THOC2, NASP, PCCA, CRBN, RNF187, FEM1C, SUN2, TSG101, TOMM20, PDHX, RPS27L, RPL21, COMMD10, CCNL2, TOP1, RNF40, SNRNP200, DCAF13, SUMO2, SMIM11, ZYG11B, TCF25, ANAPC1, FKBP4, TMA16, SCO2, POLR2A, URB1, LRPAP1, NCAPH2, SARAF, PPIL3, H1-10, CTPS1, POLDIP3, IK, MRPS18B, SRP72, NXF1, CEP170, DNAJC13, TRAF7, NRDE2, MAEA, POLR1A, CSNK1E, OBSL1, IFT54, NFKBIA, CYFIP1, ERLIN2, WDR35, SUPV3L1, EPB41L3, BRD2, HECTD4, SEC61A1, PPIA, MRPS35, GPKOW, RCN1, ANAPC5, PSMC2, SMARCA4, OSGEP, NOP58, HRNR, HSPA8, MAGED4, RAD23B, LUC7L3, LRRC58, CNIH4, RAE1, COG7, DDX5, NF1, MED23, SRPK1, ZNF207, CALR, CTSA, VPS26A, TAF10, AQR, EXOC2, KPNA2, GUF1, SNRPF, RPS9, SNRPA, POLR1B, ERAL1, MTPAP, GOLGA2, CUL1, PSMC5, MCM5, HNRNPK, UPF1, SLC25A3, KRT2, COPG2, NOP56, EXOC6B, NDUFB10, RSRC2, TSN, ERLIN1, CEP83, AKAP8L, HDGFL2, CPA4, SNRPD2, KLHDC10, NUP93, SERPINB7, TWF1, PHB1, MRPS12, KRT6A, KLHL11, MYH15, UBE2L3, MRPS22, DHX40, TBC1D10B, FASN, DCAF11, LTV1, TRMT112, SRSF5, JPT2, DSG1, ATP5IF1, NUP62, CSTA, AMBRA1, SLC25A13, MTDH, RNF25, ENY2, MOCOS, SREK1IP1, VPS72, DDX17, ACTR2, CUL2, COG4, EIF2S1, ACACA, POLR1D, POLR1E, TNFAIP1, CIP2A, INTS2, DDX52, DDX20, RNF213, RBM8A, HPRT1, RPL27, HPS3, COG2, SEC13, RADX, RPS29, CDK8, ANKRD54, YTHDF2, MAP3K15, LANCL2, POLR2L, PPP4R1, PPP6R1, DDX56, DCAF16, ESYT2, TTI1, KTN1, BMS1, MKLN1, WDR45B, USP54, GNL3, FAM91A1, XRCC5, PRDX6, ANXA1, B3GALT6, LONP1, RB1CC1, NMT1, DCTN1, RPL31, SERBP1, NDEL1, MYH9, WDR24, FBXO11, NUBP2, UBE2O, HBS1L, OPA1, ACTR10, ZC3H4, FZR1, HYCC1, CAVIN1, MCCC1, SEH1L, P3H1, SRSF11, HNRNPAB, APEX1, FBH1, ERCC4, XRCC6, VDAC2, WDR12, RPL32, NCKAP1, NHERF2, IMPDH1, INTS1, LSM8, FADS1, SBSN, FKBP3, PRDX1, THOC3, SF3A3, ACIN1, EXOC6, WDR26, GTPBP1, RABEP1, KNOP1, DHX37, ANAPC7, EDC3, PNISR, KIAA0825, RPSA, PPIB, RPL24, ADD1, DCD, SPRYD3, CRKL, CDC123, COMMD1, RBX1, NEMF, EIF3G, GNL1, NUP160, PPIL1, DYNLL2, MRPS25, HECTD3, EIF2S3, FBXO48, POLR1C, ANKRD28, SESTD1, EEF1D, DHX15, HAGH, EIF3B, PANK4, SKP1, RPA2, NUP153, RBBP7, ATM, IGF2R, SKP2, HNRNPLL, CNOT12, ZC3H15, CDK1, ALDH16A1, MED12, ZZEF1, PABPC4, NIPSNAP1, HPS6, ZMYND19, IMMT, SDF4, NUP98, PNO1, PPP6C, TASOR, COMMD3, DCAF6, FBXO5, EIF1AX, DGKZ, HAUS1, P4HA1, TUBGCP3, PSMA2, MCM7, NOSIP, POMP, ANAPC2, CSNK2B, OBI1, HSD17B10, HDGFL3, SRP14, DEF6, USP37, LIN7C, HPS5, PDCD11, NCAPH, OGT, RPS5, CACYBP, TRAPPC6B, CDK11B, USP15, FEM1B, THADA, MSN, TMCO1, FAM76A, DEPDC1, SPECC1, RPS27A, COX7B, KRT13, CDK17, CMBL, SERPINB12, KRT14, OGFR, PCBP2, ZNHIT6, TSR1, PHKG2, CIRSR, RPL3, TUBA1C, TUBGCP4, CNOT1, COPA, ELP1, NUP205, SCD, FLOT1, CIAPIN1, SPTBN1, NELFCD, GRAMD1A, EIF4E, SNRPB2, PHRF1, PSMA6, AP3B1, RPL35A, CSDE1, PHKA2, CALCOCO2, DNAJA1, MLLT3, TKT, WRNIP1, NUCKS1, FEN1, TRIM37, AP3S1, SYF2, RTF1, BAG2, SHMT1, HUWE1, GEMIN2, ELAC2, HNRNPR, ATP6V1A, COG1, JCHAIN, TRIR, RANBP2, SMARCC1, COPS6, SLC25A11, GTF2H1, SMC2, CYCS, PRMT5, GLUL, ESF1, RPL36AL, AKIRIN2, ING5, RABL6, STIP1, WDR82, FBXL3, MYO1B, INTS3, RTF2, TBK1, YWHAH, SINHCAF, SND1, EIF3H, ZNF593, ZUP1, IFT172, APIP, EXOC3, ATAD3B, NUP85, FAAP100, UBR1, TCEAL4, KIF20A, UQCRH, HSPBP1, ALOX12B, IQGAP3, LMNB1, SAP30BP, NTPCR, VHL, EIF3M, SF3B3, MIS12, EIF2B3, ALDH1B1, CNOT11, UPF3B, KRT6B, IREB2, SMC1A, MRPL30, GPALPP1, EDC4, DCAF12, RPA3, SNRNP48, RRP1B, H1-2, S100A7, SLU7, CNOT8, CDC42BPA, GLB1, EZR, FNBP1L, DRG1, RAN, DDA1, DYNC2H1, DCAF4, PRDX3, EXOSC4, GSK3B, NOC4L, HERC2, NME7, VPS18, YIPF5, MRPS2, MMS19, GLUD1, CCDC97, RBFA, PIK3C2A, RPL26, PFN1, PTRH1, TAGLN2, RPAP3, TRIM44, RPL23, MRE11, DCAF7, PRAME, INIP, ZW10, RPS2, PES1, ARNT, RPS10, ABCF1, TAF7, CUL3, DR1, NKAPD1, KDM5A, C1orf35, ABHD10, NAA10, RPS19BP1, INTS14, PHGDH, TUFM, G6PD, ATP5F1C, MYCBP2, FBXL15, DCUN1D5, PSMD10, STMN1, COPS2, PSMA3, BRAT1, CWC25, ASCC2, SEC31A, ZFYVE26, PPP6R3, CSNK1G3, CDIPT, FUS, HLA-A, PSMA5, MIB1, PREB, NEDD8, AMER1, MED14, LRR1, HSP90AA1, LSM14A, ARG1, RAC1, FNBP4, AUP1, POF1B, KARS1, CWF19L2, PINX1, SLC35E1, EEF1A1, PSMD4, CRY2, MED19, CBX4, PRKCI, GTF3C1, INTS5, IPO9, CTSD, MPG, HAUS6, SMARCAD1, RBM17, HAUS4, RFC5, MAP7D2, TUBB4A, KBTBD6, SIPA1L2, AIMP1, MTREX, PDCD5, NOP14, KHDRBS1, LPIN2, PSMA4, NELFE, FBXO44, PSMD14, SKIC8, CPSF3, ATAD3A, USP5, RFC3, MRPS11, NIPSNAP2, CSTB, TFB1M, CLINT1, PSMB4, SYNCRIP, ESYT1, ELAVL1, AIP, CNN3, RTN3, CTNND1, SRP9, CDC42EP1, RNPS1, INTS9, SARM1, SPG11, MRPS28, DYNC1I2, UTP14A, SFPQ, GAPVD1, NISCH, KBTBD4, CALU, PIP5K1A, CCT8, IWS1, USP16, ZNF638, MYO6, COMMD2, SLIT2, CHUK, PPP6R2, SNIP1, PLPBP, MCM3AP, BYSL, PRPF3, SPTLC1, ATP6V1B2, LTF, LAMTOR5, AAMP, MED27, DOP1A, ATXN7L3, YME1L1, PALLD, RPL8, HSP90AB1, DHX38, CPNE3, ERCC2, MTPN, SDCBP, DDX21, COPS3, NOM1, UACA, NUDT5, EIF5A, EEF1G, INTS6, ECD, MTOR, DEK, DHX34, SZT2, KNTC1, CEP128, FBXO42, PDCD7, DDX50, KRT1, MACROH2A2, H4C1, FAM204A, NFKB1, BUB3, DNAJC7, RPL11, RNF168, HNRNPF, MAP7D3, BRD4, VPS13B, MID1IP1, TRIO, PTBP1, ZCCHC17, MVP, SRSF3, SRRM2, PSME4, ARCN1, PC, AKAP17A, COA7, VPS51, SCLT1, DBT, CRTAP, PDK2, PRRC2C, ISOC2, CDK12, FLII, PRPF38B, PRKDC, MPRIP, NRBF2, CMSS1, MRPL19, ANXA2, SNX20, SNTB2, LPIN1, KLHL7, CALML5, FEM1A, FBRS, CPSF4, COPS4, AKAP9, SDC2, RPL35, TCEANC2, UBXN7, CANX, HNRNPH2, COIL, RPL38, RPL7L1, CCT2, IARS1, EIF4E2, SERPINB3, ACACB, TOPORS, GSR, HIF1A, CCDC47, WDR18, PRPF40A, CCDC22, SEC24A, BLMH, PRPF31, VCP, CCDC138, RPN1, CCNT1, EMG1, ANXA6, HADHA, KDELR2, SFXN4, RNF20, DYNLRB1, PIK3R2, CDK7, ZFPL1, SGPL1, PHF8, MUCL1, TRIP11, RPS6, NDE1, KIFAP3, RPL7A, RCN2, XRN2, RICTOR, PAFAH1B1, BORA, RTRAF, ISYNA1, HELLS, ANP32B, KIFC1, AXIN2, RRP15, NUP133, MED31, MRPS26, LBR, PQBP1, BEX3, DSC1, TYK2, NDUFAF4, TRIM27, AURKB, UQCRC1, PCM1, FARSB, DOCK4, RBM25, FBXO38, SERPINC1, S100A8, RBM42, ZWILCH, CREG1, CDK9, HMMR, VPS16, CACHD1, RSBN1L, CFAP45, TTC7A, ANAPC10, CDSN, RPL15, SF3A2, PKM, DISC1, POLR2I, ELOC, INPP5K, PSMC4, CENPM, SCOC, CDC27, IFT46, KEAP1, NCAPG, NUP214, GET4, AK2, NEURL4, ATP5PB, TBC1D10A, FAF1, PRKRIP1, WDR81, PHF3, PHB2, FBXW7, EIF3D, KRT9, RND3, DYNC1LI1, WDR19, DHX30, TXNDC5, FABP5, NUP35, TRAFD1, CTPS2, SRRT, CCDC124, KLHL17, HINT1, CLTA, RRP1, ELOF1, NUP43, TRIM25, VPS11, MTCH1, MOCS2, CSNK2A2, SNRPD1, TMEM201, PTGES3, NOP10, RPS20, LAMTOR1, TPX2, CSTF1, RBM3, NKRF, LRRC47, FTL, MRPL48, TUBA1B, ECT2, TNPO1, ENO1, BCS1L, TFIP11, UBE2S, CDC73, AMFR, TK1, SEC23B, PIN4, PSMA7, LGALS3BP, TRAPPC2L, G3BP1, YWHAE, KIDINS220, ARHGAP19, KLHL23, DSTN, MIOS, RACGAP1, PSMD2, FANCA, ARIH1, STEEP1, BAIAP2, TAF2, BRWD3, CEP85, FAM76B, G3BP2, RABGEF1, RPL34, SRSF2, FBXL18, DDX54, MAP9, CCNK, SHMT2, PITRM1, NPM1, IQGAP1, SPTBN2, TXNDC12, TCEAL9, PNMA1, ASB3, KPNA4, RMND5A, KPLCE, NONO, EXOC4, POLR2G, GNL3L, AZI2, SNAP47, DSG2, DTL, CLK1, KCTD17, ARMCX3, SREK1, FBXW2, FBXO9, RPL29, DSP, RBM14, NIN, SF3B5, NHP2, RTL10, KCTD10, COPB2, GLYR1, MED1, CEP55, CTH, PIK3R4, PSAT1, SRPRB, RING1, SRSF4, WDR59, ASCC1, MTCH2, ELOB, EXOC1, PSMB2, RPS19, ELP2, MTHFD2, GOLGA3, CHEK1, GLRX5, TSR3, ATP1A1, CAPZA1, HNRNPH1, GPATCH1, MRPS5, TCERG1, GLA, MRTO4, MAGED1, EIF4A3, MORF4L1, DDX41, SYNE1, EIF2S2, ATF4, NUP58, MRPS9, RAI14, FBXO34, ANAPC13, GTF2F2, THRAP3, KDM1A, BTBD1, NRM, RPLP0, PPFIBP2, NCAPG2, PSMD1, PRCC, CLPB, UBAC2, CNOT7, BUD23, RPL13, CEP57L1, SNW1, SRSF1, TRIM9, RPA1, TCOF1, CKB, TRAF2, MRPS27, TRIP13, KHNYN, CCT6A, DDB2, SCGB1D2, RPL10A, AP2B1, ZC3HAV1, STUB1, TFAM, UBE3C, DPM1, TELO2, BTF3L4, PHKB, ADSS2, NDUFA9, RRP7A, MTX2, ELP5, TRAPPC1, DECR2, IPO5, DDX3X, LYZ, PTPN13, DUSP11, ACAA1, ADAR, CIAO1, MRPL4, PRPF6, APMAP, GPAM, DCAF10, RPLP2, RPL14, BCLAF1, RPL28, BAIAP2L1, SRRM1, ECI2, RNPC3, RCC2, CDC25B, OCIAD1, ASPM, KRT77, TBKBP1, CLTB, TCP1, MRPL40, AP2M1, FAM32A, RBM15, INTS4, AP3M1, HAUS2, JPT1, BRK1, FAF2, FTH1, TRIM5, ABCF2, HOOK2, NUDT21, LYAR, PSIP1, RPS4X, TSC1, ACO1, PDK1, MRPS18C, FBXL17, BCOR, RPS13, EIF3A, ANAPC4, DYRK1A, MRPS31, JUP, PNN, CIAO2B, SUB1, DHX8, KPNA3, FAM199X, NQO1, RARS1, UFD1, MRPL53, MPP2, ARMC5, RPS24, EEF2, DMKN, AP5Z1, PRKAB1, MYO10, NCAPD2, PIK3C3, C19orf53, PLK4, RPL9, GTPBP6, AGGF1, RNF114, PRKAR1A, KLHL22, TENT4B, RPL30, YARS1, DROSHA, RSAD1, TYMS, APC, LUC7L, MRPS23, FBXO30, SNRNP35, RPS27, ATP6V0A1, THOC7, KCTD9, FANCI, C17orf75, IMP3, PLRG1, SNRPA1, RRP36, UBXN1, IPO8, MAP3K5, PDCD6, OAT, CLUH, HACD3, ALKBH5, KIN, POLR2B, PCF11, RBM39, DCXR, PSMD13, FANCG, VAPA, LRRC59, SAP30, AKAP8, HSPB1, TARS1, NACA, S100A9, WDR33, BRD9, CPSF2, MORF4L2, AP3D1, NDUFS2, DCAF1, MYL6, ADRM1, FANCL, HSPA4, C1QBP, USP24, CUL4B, NET1, PCNA, USP34, RPS18, MAP7D1, MESD, NPLOC4, GRWD1, MYO1D, LRCH3, SPAG5, COL16A1, MCM2, GTF2B, TECR, MICU1, HAX1, SNU13, EIF3L, THOC5, HNRNPC, ARL6IP4, HAUS7, RPS3, MCMBP, MIF, PPP2R1B, KLHDC4, YWHAQ, SNRPE, BUD31, PBXIP1, TARS3, SEC23A, EIPR1, USP45, WDTC1, TCAF1, MAP3K6, PRKAR2A, GSPT1, HSPH1, COMMD4, S100A13, COPB1, RELA, CDC6, ALDH18A1, MTHFD1, RPS25, RRP12, AXIN1, MRPS7, CDT1, SNRPC, RAD21, UTRN, FIP1L1, MCM6, CASP14, DYNC1H1, SART1, YWHAZ, TBC1D4, ALOXE3, LRCH2, QSER1, CAPZB, SQSTM1, EED, EFTUD2, PCMT1, RPS23, PTCD3, CEP290, IMPDH2, BTRC, GID8, HDAC2, NUP50, RPGRIP1L, RNF138, MRPL36, YPEL5, TUBGCP6, UQCRC2, UPF2, MED4, FARSA, HAL, MED29, TSC2, PPFIA3, DDX47, GTPBP4, RO60, TUBG1, TCHP, ZNRD2, SF3B6, DHX29, PA2G4, SACK1D, WDR77, PARK7, CEP120, ILK, SUGP1, BRCC3, ELP4, FLG2, DCAF5, TRRAP, ACLY, HECTD1, AGK, ETNK1, RNH1, COPS7B, ZMAT2, CCNT2, SNX9, SLC3A2, EEF1B2, PDIA3, MRPL46, DOCK7, RPL19, PGD, ATP6V0A2, ILF2, SNRPD3, AP5B1, MATR3, HECA, CNOT10, RPS16, SF3B2, RABGGTB, DHX9, ZYG11A, RIOK3, CARS1, PIGK, EIF4A1, AAAS, PLK1, KLHDC2, PHF5A, LDHA, HSPD1, MON2, PPIH, FBXO33, RANGAP1, PRPF38A, TOM1L2, OIP5, PRPS1, NSUN4, CKS1B, CAND1, MRPL47, TGFBRAP1, MAGED2, ILF3, HSPA2, MRM2, THOC6, SF1, METTL13, GIT2, TRIP12, ATP6V1E1, IRAK1, PADI2, SPC25, CDC25A, PSMD6, NDUFS5, ELOA, GLRX3, RP9, MTIF3, CSTF3, SAP18, APPBP2, DDX55, FIGNL1, LCN1, SCAF11, PCNT, DHX57, DNAJC9, MELK, MRPS34, MAP1A, PRPF4, OSBPL8, PSMC6, PDE12, DHX16, RUVBL2, TRPC4AP, DAP3, HNRNPM, KRT10, RPL12, CBX5, GTF3C3, SNX18, DLG3, BTBD9, CDC42, TRIP4, FSAF1, SUN1, HNRNPA1, WDR73, MFAP1, RTTN, DUT, NEFM, SMNDC1, YBEY, FLG, CS, RPS28, C9orf85, DLG1, KRT16, CDC7, ATG2B, COX17, BICD2, IVL, CA13, GTF3C5, CCT3, KHSRP, TOR1AIP2, DDX23, NEK2, ADAMTS15, CRY1, DCTN2, FBXL5, NUP37, UVRAG, NDUFA8, AHCY, ERH, BICD1, DDX18, SPTAN1, SFSWAP, GAR1, TUBGCP5, PAXBP1, TAX1BP1, DNAJC10, PKP1, EIF4H, RPL18, CEP250, SGF29, CAD, USP7, HDAC6, NUP155, IFT122, POLR2E, DYNC2I1, MDH2, GBF1, MRPL55, UTP20, IPO4, UBR4, CDC16, KCMF1, ZC3H18, MTSS2, MTA1, PSMA1, CPS1, USP39, PSMD12, SPR, CENPK, CNOT9, TERF1, GARS1, FBXW5, DARS1, SCFD1, SKIC2, RSRC1, EXOC7, CARM1, RIOK1, CCDC6, CCT4, PGAM5, PPP2R1A, MARCHF5, SCAF4, SACS, UBL4A, COPE, ITPR2, MARS1, CRIPT, SSR1, HEATR1, PRPF8, TMEM161A, RANBP6, BIRC6, POLR2H, IRS4, KIZ, DDB1, TTC21B, ZER1, PRMT1, TM9SF3, CDK4, KBTBD7, ZBTB18, HMGB2, MAN2C1, ALDOA, SKIC3, BRD3, BRD7, SEC63, CASK, THOC1, CIT, CYFIP2, TEX10, FBXO3, TRAP1, WDR91, FBXO21, SYNE2, VIM, TXLNA, ZCCHC12, MOGS, PM20D2, USP11, PNMA8A, EEF1E1, FAU, CENPW, P4HB, BTF3, NAP1L1, MCCC2, YWHAG, DCAF15, MRPL38, KPNB1, CUX1, IBA57, EPRS1, SF3B1, RPL6, CDC26, FBXO45, EXOC5, SEC11A, TARBP1, DNAJA3, MFN1, RSL1D1, MRPS14, MAP4, MACROH2A1, CARD10, NOB1, SUPT5H, CNOT2, CLASRP, GRIP1, CARD19, USP25, EIF5B, DCAF8, CFAP97, PRKAA2, GPHN, HNRNPL, MAT2A, U2AF1, RPL23A, NBN, AAR2, AIFM1, POLR1F, KCTD5, GADD45GIP1, GTF2F1, TUBD1, CDKN2A, CSE1L, DPY30, NELFA, SMC4, RNF2, FRA10AC1, ASF1B, SUGT1, CTNNB1, RPL27A, SAR1B, NUDT16L1, HNRNPA3, RANBP10, NBAS, ACTR1A, PPFIA1, UCHL5, RBM26

Column: 41589_2023_1392_MOESM3_ESM.xlsx-E_-_TNF-Genes
Caption: in DIA mode consisting of one MS1 full scan followed by 32 MS2 windows (**Supplementary Data**)  Mass spectrometry data tables
Genes (1521): MIB1, PABPC1, CIAO2B, RPS27L, RANBP6, GID8, ARIH1, TARBP1, RPS14, NOLC1, STAT5A, SRRT, SMAP1, AZGP1, SNRNP200, SENP1, EIF2B2, PHKA2, MTOR, RCN2, MCCC1, NMT1, BRD3, EMD, DSTN, BUD23, MAPKAP1, ATP5F1B, ERCC4, UBXN7, RING1, RNF168, PPIA, PHKA1, KRT6A, CEP120, IPO11, TRIM58, BRCC3, PSMC4, THOC5, DDX41, CAPZA2, WDR24, PRCP, PRDX5, SMNDC1, P4HA1, TOR1AIP1, TAF7, AGK, WRAP73, KRT9, CTU1, DECR2, DDX1, RPL3, XPO5, PML, SF1, UVRAG, FAM50A, FASTKD1, SEC62, ILF3, SF3B6, MAP1A, PSMA3, GARS1, NCAPG2, CPSF4, NUP98, EHMT1, KLHDC10, KCTD9, PHB1, RPL13, RAD54L, HMGB1, NELFB, PRPF4, YPEL5, PDIA5, KLHDC4, BARD1, SMC2, HERC2, DYNLL1, TMEM33, CPSF7, APEX1, COG1, VPS72, ANAPC1, MRPL40, VDAC2, NUP205, RICTOR, LSG1, LUC7L2, THADA, MYD88, PSMC6, SEC13, DNAJC8, PPP4C, XPO1, PSMD7, SLC25A5, YWHAZ, FBXL20, GRB2, SEC24A, TTLL12, MYH9, SKP1, AP5S1, JMJD6, HNRNPM, LYPLA2, OAT, GAPDH, NUDT21, HERC1, TMEM102, INTS2, NOP58, PSMD8, ELOC, ATP5F1A, RPS3, LUC7L, S100A8, RABGEF1, NUP54, KNTC1, SSRP1, HEXIM1, MEAF6, AKAP9, S100A9, ARL6IP4, CLASRP, EXOC7, TYK2, HMGN4, PHF5A, SLC25A3, ARMC8, LUC7L3, NASP, NDUFAF4, IMMT, U2AF1, TRPC4AP, FAM133B, TOP1, FOXRED1, DR1, HMGN2, AP5Z1, MOV10, CEP135, PRCC, DCAF12, CWC22, KPNA2, CCT2, S100A13, IPO4, CDK7, BTBD1, CRBN, LSM3, OPA1, SDCBP, PNN, POLR2B, MKLN1, CEP57L1, KIFC1, EIF2S2, RBM23, DDB1, YBX1, NPLOC4, LDHA, IK, AP3B1, PSMA2, PARK7, FAM76B, PSMD11, ABL1, DNAJC2, MYO1C, PBXIP1, HUWE1, UTP14A, NKAPD1, ASCC3, ANKRD28, SCAF1, GPHN, TBC1D10B, AGPS, FLOT1, VCP, NBEAL2, RPL27A, NRM, PSMD5, HNRNPAB, MRPS35, SLC25A13, PDS5A, PRDX4, NEDD8, DEK, YWHAE, COPB1, KRT78, HACL1, ERH, RUVBL1, ANKRD52, KLHDC3, RPL15, FEM1A, PRPF38A, CDK2, DHX30, VPS13B, GTF2F2, VPS13D, SEH1L, MRPL46, PSMC1, RPLP0, BTBD9, RACK1, RPN2, USP24, SEC23A, NES, FBXO6, POLRMT, FBH1, FARSB, THOC2, DDX23, TRIR, SRP14, NELFE, ANAPC4, TMPO, GTF2F1, U2SURP, SCRIB, CCNT2, TOR1AIP2, TCERG1, KRT1, CYCS, BYSL, USP39, CALR, DUT, RPLP2, DGKZ, THRAP3, TPX2, INTS4, CHERP, DDX21, IARS1, SNRNP40, HBZ, RANBP9, NSRP1, TXNDC5, CRTAP, NUSAP1, TRIM27, ATP6V0A1, FEN1, GBF1, ACTR1A, PLOD1, INTS6, SYNCRIP, S100A16, DCAF10, PTOV1, EIF2B3, CFAP20, SPTA1, FAF2, ELP1, INIP, IPO9, GATAD2A, CUL4B, EPPK1, WDR26, CDC7, MTREX, RAD23B, SMCHD1, VWA8, P3H1, DDX55, FBXW5, GGA2, SET, GRB10, LRRC59, CIRSR, SEC31A, AURKB, ATP6V0A2, HAUS6, MMS19, C19orf53, CSE1L, CNOT9, PMPCB, NAT10, UBE2L3, RCC2, CPSF2, IQGAP2, ACTR10, IMPA2, H1-2, UQCRH, PRPF8, VAPA, GPATCH8, KRT5, EIF5A, PRDX6, GSR, CNOT11, TCP1, SRPRB, RBM28, FNBP4, CARM1, RAE1, RPL23, MCM4, RUVBL2, DCAF4, SCAF11, HAUS3, TKT, RIOK2, SEC24B, EIF1AD, COMMD4, FCSK, ESYT1, CHEK1, FUS, RPL9, FNBP1L, COX17, IPO5, PSME1, FBXO22, FBXO33, BAG2, DTL, FBXL18, AP2A1, PTCD3, TDRD6, PDS5B, MOGS, BAIAP2, GEMIN4, FAAP100, CCNT1, MTCL1, NUP188, TAF10, PSMA5, HNRNPD, SACK1H, NRDC, CSNK2B, RP9, NUP155, UBE2L6, TUBGCP2, GNL1, PRPS1, GRHPR, HSPA8, KRT2, SF3B5, RPL7A, AIMP2, TUBA1B, RBM26, SERPINB6, CUL2, PQBP1, UBR2, SPTB, SART1, MED6, UFD1, AFDN, NAF1, AHNAK, SEPTIN7, STMN1, RBM15, RPS25, NIPSNAP1, IDH2, RPL7, WDR77, NOB1, RBM25, EIF3L, COPS7B, PSMD4, FARSA, INTS14, NOC4L, FN3KRP, ZZEF1, EFTUD2, FBL, NUP133, DNAJA1, TRAPPC11, FBXO3, GTF2H1, DPYSL5, ISOC1, CCNK, MID1IP1, CLTB, KIF2C, TK1, ATP6V1F, MAP4, SRSF5, VPS18, ZWILCH, CTNND1, IMPDH1, KLHDC2, TRMT112, NUP35, ZNRD2, TRAP1, PSMB5, CARHSP1, DNPEP, PDIA6, COPS2, TRAPPC3, DBT, GFPT1, CLTA, MRPS31, NDUFS3, UPF2, CORO1C, HSBP1, MFAP1, GOLGA2, PRP4K, SREK1, RNMT, CAND1, CUL1, SNRPA, INTS5, LRRC40, COMMD1, ATAD3A, EIF3K, DYRK1A, PNISR, XRCC5, NCAPD2, VRK2, ST7, AURKA, CDK17, DDX17, NRBF2, RPL13A, GUSB, TRAF2, RTF1, SERPINH1, RBM39, SPC25, H1-10, CAPZB, NIPSNAP2, BTRC, PSMD1, SUN1, DKC1, CUL3, AHSG, COMMD3, PFAS, RTCB, MTCL2, SEC23B, SEC63, RUBCN, RPL23A, RBM17, CFAP97, DDX49, GALNS, GSTK1, FLNC, CDC42BPA, ARHGAP19, SF3B2, TRAPPC5, COPS5, NPM1, RNPC3, HNRNPU, HAX1, PRPF40A, USP16, CLUH, KRT14, COMMD2, FBXO5, AP3D1, MTHFD1L, TUFM, KIF2A, RPL34, CTTN, TBL2, SNRPD1, DNAJB1, MRPS18B, CDCA8, AIMP1, GPKOW, STAT5B, SNW1, CEP85, UFL1, HSPA9, ZNF207, NDUFB10, PCF11, TOLLIP, RPS18, DCAF8, PSMB7, SNRPD2, ATP5IF1, KRT10, NELFCD, GSE1, MIF, MCM6, CRKL, NUP88, SSBP1, INTS9, RPL38, PSMD9, ZRANB2, RPL27, AXIN1, BUB3, EIF2S3, CSTF3, AP5B1, PPIL4, EWSR1, ARHGEF1, SF3A3, SUB1, EMC1, SF3A2, PPIL1, IFT54, NCKAP1, NFKB1, ARGLU1, GPALPP1, PSMB6, MED9, WBP11, CWC27, GCLM, MPP1, KLHL12, PSMD3, MYCBP2, HBE1, GRSF1, PIK3C3, MTPN, TXNL1, FEM1B, PTPN11, BRK1, TPR, FLG2, HAUS7, ADI1, GPN1, DARS1, NUP85, COASY, TCAF1, NARF, ADD3, MRPS11, FTH1, YWHAB, SENP2, DCTN2, CPNE3, CTPS2, ANAPC2, TBK1, PI4KA, SNIP1, MPHOSPH10, RPS15A, ABCF1, PPIB, SRRM2, ACOX1, COPS3, TXN2, SRP9, PANK4, EIF3B, PSMA6, CCDC47, SHMT2, GCN1, FBXL15, SUPV3L1, HNRNPLL, HMGA1, PKM, TXN, MRPS9, CDC34, ACAA1, ANAPC5, EIF3E, EIF2A, SELENOH, KLHL22, EPRS1, KLHL21, RPS21, DCAF13, USP20, MRPL48, UCK2, ATP6V1B2, BMP2K, IPO7, RPS5, TECR, PHGDH, SMU1, SON, COX6B1, CLEC16A, VPS41, CCDC124, GTF2E2, PCBP1, BTF3L4, SPTAN1, PC, MAGEA6, USP25, MAGI1, CCNL2, COPS9, SERPINB12, LARP1, CCNL1, IDH3B, RALGAPB, RASGRP2, PSMB2, ACADVL, BCLAF1, EIF3M, DDX46, SRSF4, AAR2, SEPTIN2, EEF1G, APPBP2, NLRC3, TPP1, RBM27, PRDX2, KDM1A, RABEP1, PRPF3, PSMD12, ATP5F1C, RPA2, CCT5, TMX3, BCAT1, SF3B1, STXBP3, NOP56, PSMB3, RPS23, VPS39, LTN1, GART, DSP, ILF2, PEF1, PDCD7, SLC25A4, DCTPP1, LRCH3, RRP1, RABL6, ANXA2, UPF3B, GAR1, PDE4DIP, KCTD5, BIRC6, MAT2A, AP2S1, KLHL11, SNRNP48, NOSIP, DNAAF5, FLOT2, HECTD3, RIPK1, SAMSN1, FBXW11, DDX42, DDX50, MARS1, TNPO3, REPS1, ACIN1, S100A7, RPL24, HAUS5, KLHL36, CACTIN, RBM42, HPS5, DNAJC10, MTHFD2, FBXO42, EXOC3L2, MCCC2, RPL14, MRTO4, AAAS, COPA, BLTP3B, SFPQ, PARS2, SYF2, FBXO45, NUP93, DAP3, IRAK1, ALB, HIRA, TRIM47, FAF1, LRR1, KRT18, HBA1, RMND5A, HAUS1, NEURL4, TIMM44, RNPEP, MTX2, SDF4, EIF3D, STRAP, CCDC50, FBXO21, HBS1L, VHL, RACGAP1, RPL8, NT5DC2, CEP170, PRKRA, TRAPPC8, MAGEA9, CDK5RAP2, EIF2S1, DHX9, UPF1, LRRC14, KEAP1, SUGP1, RPSA, DSG1, MED19, RPS13, TAOK1, TRIM37, RSRC2, MED14, GLB1, DDX47, SNRPF, CTSA, RRM1, SQSTM1, SAP18, PHB2, MVP, HNRNPA1, RPS10, COG7, OPLAH, PLG, EXOC2, IPO8, ZCCHC17, KRT16, PREB, TSR3, RPA3, PDCD6, TTC7A, YEATS4, AP2B1, HDHD3, TAF2, KIF5B, RPS28, NUDC, PRKDC, KLHL26, SKP2, MRPL33, CCT8, TMEM43, MCM7, ADD1, AGAP3, ISYNA1, MRPS7, MRPS25, GPX4, FADS1, LSM14A, GPATCH1, RPS3A, GTPBP1, DDX56, RTN3, SERBP1, SRP72, SAP30BP, PSMB4, CDC40, NF1, TRA2B, KPNB1, ASCC2, RPAP3, ECI2, PHLDB1, EXOC1, ERCC2, CHD4, CMBL, TRIB3, PRDX1, ARL1, CLINT1, KRT19, HNRNPL, FAM76A, FTL, TRAFD1, HPS3, TFAM, DDX3X, FABP6, RBBP6, TMA16, NMT2, MTDH, MAN2C1, ESF1, CAVIN1, LYPLAL1, NUP43, CALU, PSMD13, KCMF1, ACLY, EFR3A, YME1L1, UBAC2, NRDE2, MDH2, HNRNPH1, KTN1, RBM10, RPS8, EIF3A, YWHAG, PPP6R1, FCHO1, BECN1, INTS3, SLC3A2, PSMA4, SACK1D, SPTBN2, AP3S1, PSIP1, QARS1, ERP44, HNRNPA3, ATP6V1E1, ESYT2, LRPPRC, ALDH18A1, DAAM2, HYCC1, SCFD2, CASP6, RPS16, CS, BMS1, CPVL, FBXW2, FN3K, EIF2B4, CFAP206, ENY2, SEC24C, FRG1, ZYG11B, TYMS, ANAPC10, PPOX, HDGF, CMSS1, GANAB, DCAF16, ALYREF, ANK1, THOC6, MRPS22, CLTC, CEP83, AUP1, HAUS2, SEC16A, ALDOA, RPL10A, RPS7, RPL12, KIDINS220, RPS9, TRIM28, RPL22, DDX6, EIF5B, SRPK1, FIP1L1, TTC7B, GMPS, CALCOCO2, TUBA1C, GEMIN6, EXOC3, DNAJC17, BRD4, UBR4, SNRPB2, ELOF1, PCYT1A, HNRNPUL1, CISD2, TIPRL, LRRC58, HMGB2, CTNNB1, PSMC2, FBXL12, RBX1, ZW10, CRIPT, DCAF6, DCAF1, RSRC1, ACTL8, PABPC4, PHRF1, VPS8, AP3M1, MED23, ELP2, SF3B3, CBX5, ARHGEF2, GPS1, SRSF11, PRMT1, CHUK, RO60, PCNT, BTF3, NGLY1, SNRNP70, SLC16A1, HSP90AA1, GEMIN5, POLR2L, KRT6C, CDC42BPG, NELFA, CNN2, PHF3, EDF1, PIP, ATP6V0D1, NIFK, SLC25A17, TSR1, BCS1L, C1QBP, LRPAP1, DCTN1, NKAP, NFKBIA, RNF213, CFL1, LRRC47, CSNK2A2, SMPD4, SUN2, MED8, TUBB4A, RPL5, ABT1, SMARCC1, TSN, HMGB3, PAXBP1, HPRT1, DCAF7, LRRCC1, TTK, ATAD3B, PCBP2, DDB2, RPL18A, KCTD7, SCAF4, VBP1, TRIM44, EXOC4, HP1BP3, MPRIP, RPA1, ELP6, TUBG1, PDAP1, LARS1, SAP30, VPS11, HNRNPK, WRNIP1, MAPK8, PSMA1, WDR81, OSBPL8, CWF19L2, HDAC6, EEF1B2, FRA10AC1, PSME3, ATP6V1D, HYCC2, MDN1, ACACA, FAU, ZMAT2, YWHAH, PARD3, SGF29, CCDC22, PLK1, EIF4A1, USP15, GLUL, MYL6, NCAPG, PLEC, DRG1, CNOT1, SERF2, MORF4L1, CAPN1, EZR, CSTB, DDHD1, MSN, KRT8, COPS7A, CCT3, SERPINB9, PKP3, RPL21, MACF1, FBXO9, SERPINC1, RPL6, ANAPC7, GOLGA3, PRPF6, PIK3R2, AMPD2, EMC7, LGALS1, TRIM25, COMMD8, CCT4, KHDRBS1, ING1, PPP6R3, ISOC2, NUP62, EPS15, ERCC1, EXOC6, PRPF19, ADSS2, HADHA, DCAF11, MANF, ELOB, SEC23IP, CCT6A, THOC3, TRIP11, HNRNPR, RPS24, INTS1, SSB, CNOT7, VPS16, WDCP, U2AF2, HPS6, TRAPPC12, ATR, PPIL2, HRNR, ELAVL1, BICD1, SND1, CANX, USP7, SF3B4, SNRNP35, CAD, SMARCA4, DDX20, DHX15, HNRNPF, TRRAP, DDX5, UBA6, HTATSF1, CAT, NUP107, EEF2, ATM, UQCRQ, LARP7, PLCD1, CAMK2G, DOCK8, ING5, RPL31, UGGT1, EXOC5, COPB2, JUP, GLRX3, MLLT1, BRD9, GEMIN2, PSMC3, SRSF1, SCFD1, RNF25, OCRL, SFSWAP, DOCK7, HSPD1, PPIL3, HMGN1, USP9X, MAEA, PARP1, FLG, RPS15, COPE, COL18A1, CXXC1, NFKBIE, HGF, HADHB, UCHL5, PPP6R2, COPS4, CSNK1A1, CASP14, TFB1M, HDGFL3, MRPL47, NUP210, FRYL, ELP3, HEMGN, LSM8, COPS6, PLPBP, C9orf78, DYNC1LI1, AIFM1, RAN, NOPCHAP1, MAGEC1, PICALM, CNOT10, G6PD, CPSF6, PRAME, ANXA1, TEC, RPL4, MAGEC2, LYAR, HSPB1, SCD, MICU1, TOMM20, SREK1IP1, CTPS1, EPB41, ZFYVE26, DCD, WDR6, PHF6, NXF1, SAMM50, HECTD4, FECH, BID, OGFR, DYNC1H1, RTRAF, ATP6AP1, POLDIP3, PSMB1, FASN, TUBGCP3, PFN1, SLX9, SLU7, RPS29, GNB1L, HSPA5, RPN1, TCOF1, UBE2M, FEM1C, FAM32A, KHNYN, EIF2B1, EIF2B5, SNRNP27, HSP90AB1, DCAF5, ATP6V1A, RPS27, SRSF7, TTI1, BICD2, HAUS4, TMCO1, FBXO11, DHCR7, TUBB, MED12, PES1, FANCL, OTUB1, PWP1, MCM3, DHX40, TXNDC12, PSMD14, NUP214, CUL7, C1orf35, PHIP, PSME4, RRP15, NHERF2, LMNA, SF3A1, POLR1F, ELP4, BRD2, CHCHD3, DPM1, SQLE, EIF4E2, DIMT1, TUBGCP4, DHX8, CUL4A, DDX18, APC, PITHD1, VIM, NME7, NUDT16L1, SLC25A6, COPS8, SERPINB1, SOD1, LYZ, CACYBP, PCCA, PIK3C2A, TFB2M, SPG11, BUD31, CBS, CDK12, PISD, RPS4X, PIK3R4, PNO1, OGT, VAC14, PSMD6, MED1, IGF2BP1, COLGALT1, DPY30, NUCLEOLIN, SRSF3, MTCH2, CSTF1, PSME2, MON2, GTSF1, RBBP4, THOC1, RPS12, KCTD10, PPP2R1A, PCMT1, NACA, DYNLL2, KRT17, PPP6C, SRSF2, SPAG5, SNAP29, SUGT1, PIN4, NCBP1, CLK3, RPL29, PRPF38B, RPL19, RPS11, FBXO7, TFIP11, DOCK6, ECH1, H4C1, SSR1, MRPL58, MTIF3, HMGXB4, P4HB, GTF2H3, PUF60, NDUFA9, PSMC5, ABHD10, SPTBN1, CWC25, RNPS1, TRPT1, RPS6, CCT7, CYC1, HSD17B4, MIOS, CIT, MYO9B, AMBRA1, CAPZA1, ALDH1A2, RARS1, RPS20, ANXA11, PSMD10, EDC3, GSPT1, CUX1, XRCC6, RBM8A, EIF3I, SRPRA, SNRPC, AIP, LAMTOR5, AP2M1, CPSF1, KARS1, PHKG2, FKBP3, DNAJB6, NBAS, PHKB, ZER1, RELA, ABCF2, WDTC1, SNRPA1, LETMD1, SLC25A1, TSG101, XPO7, BLVRB, BCKDK, SLC39A7, TBKBP1, ZC3H15, DSC1, ZC3H4, THOP1, MYL4, PTBP1, TCHP, AK2, RPS2, SCAF8, LONP1, DNAJA2, PPIG, IMPDH2, LMNB1, CTH, SNRPD3, CARS1, SMC4, NSUN4, PGPEP1, AMMECR1, RENBP, SSX2IP, KHSRP, RNF187, RPS19, DHX16, CDC16, CCDC141, UBR5, LARP1B, ACTL6A, SRRM1, PELO, IQGAP1, NAP1L1, ARVCF, NUP160, HNRNPA2B1, RPAP1, RPL11, PSMD2, ENO1, MRPL39
